Paper: PMC3032323
Gene lists read by software from the paper's tables and supplementary files (Rummagene). Names were converted to human gene symbols, whatever the organism studied; row order is not kept.

Column: cddis201072x3.xls-Sheet1-Gene
Caption: Click here for additional data file
Genes (32): MARK1, YWHAH, MAP3K20, ARHGEF2, PAK4, YWHAG, YWHAQ, TAB1, KSR1, MTREX, YWHAZ, VIM, PPP2R1A, MYCBP2, MAPKAP1, DCAF7, MAP3K5, YWHAB, TSC1, PKP2, PFKM, HSPA9, TBC1D4, WNK1, SLC4A7, USP8, YWHAE, ABL1, SYNJ2, MARK2, LMO7, HSP90AA1

Column: cddis201072x6.xls-Sheet1-NCBI_Gene_Symbol
Caption: Click here for additional data file
Genes (20): NOLC1, SSB, LMO7, EDC3, PAK4, MCM7, USP8, YBX3, HNRNPK, AHCY, TALDO1, ATIC, SMARCA5, GPI, PDIA6, REEP3, TAB1, TKT, HSPA4, MARK1
